Paper: PMC8250252 (part 5 of 9)
Gene lists read by software from the paper's tables and supplementary files (Rummagene). Names were converted to human gene symbols, whatever the organism studied; row order is not kept.

Column: PMIC-21-2000279-s005.xlsx-List_of_DAPs-Unnamed_30
Genes (2242): AAAS, AARS1, AARS2, AATF, ABCA1, ABCA3, ABCB10, ABCB6, ABCB7, ABCB8, ABCC1, ABCC2, ABCC3, ABCC4, ABCD3, ABCD4, ABCE1, ABCF1, ABCG2, ABHD12, ABHD13, ABHD2, ACAD10, ACAD9, ACADVL, ACAT2, ACBD3, ACBD5, ACLY, ACO1, ACOT2, ACOT7, ACOT9, ACSF2, ACSL3, ACSL4, ACTA1, ACVR1B, ADAM10, ADAM15, ADAM17, ADAM9, ADCY3, ADCY9, ADGRG1, ADGRG6, ADH5, ADPGK, AFG3L2, AGFG2, AGPAT3, AGPAT5, AGR2, AGRN, AGTRAP, AHCTF1, AHDC1, AIFM1, AIFM2, AIP, AK3, AK4, AKAP1, AKAP10, AKAP8, AKAP9, AKR1B1, AKR1C1, AKR1C2, AKT1, ALAS1, ALDH18A1, ALDH1A1, ALDH1B1, ALDH1L2, ALDH2, ALDH3A2, ALDH3B1, ALDH7A1, ALDOA, ALG1, ALG11, ALG3, ALG9, ALPK2, ALYREF, AMFR, AMIGO2, AMOTL1, ANAPC4, ANAPC5, ANAPC7, ANGEL1, ANKLE2, ANKRD27, ANKRD46, ANO10, ANO6, ANO8, ANTXR1, AP1B1, AP1M1, AP2A1, AP2M1, AP2S1, AP3M1, AP4M1, AP4S1, APAF1, APBB1, APBB2, APC, APEX1, APLP2, APMAP, APOL2, APP, APPL1, APPL2, AQR, ARCN1, ARF1, ARF4, ARF5, ARF6, ARFGAP2, ARFGAP3, ARFGEF1, ARFGEF2, ARFIP2, ARFRP1, ARHGAP1, ARHGAP39, ARHGDIA, ARID1A, ARID1B, ARID2, ARID4B, ARL1, ARL6IP5, ARL8B, ARMC10, ARMCX3, ARPC1A, ARPC1B, ARPC4, ARSD, ARSL, ASAH1, ASH1L, ASIC1, ASMTL, ASNS, ASPH, ASRGL1, ATAD1, ATAD2, ATAD5, ATF6, ATF6B, ATG9A, ATL1, ATL2, ATL3, ATP13A1, ATP13A3, ATP1A1, ATP1B1, ATP1B3, ATP2A2, ATP2B1, ATP2B4, ATP2C1, ATP5F1A, ATP5F1B, ATP5F1C, ATP5PD, ATP6AP1, ATP6AP2, ATP6V0A1, ATP6V1F, ATP7A, ATP9A, ATPAF1, ATR, ATRN, ATRX, AUP1, AVEN, AXL, B2M, B4GALNT1, B4GALT1, B4GALT4, B4GAT1, BAG2, BAMBI, BASP1, BAZ1B, BAZ2A, BAZ2B, BCAP29, BCAP31, BCKDHA, BCL2L13, BCS1L, BEGAIN, BET1, BET1L, BFAR, BHLHE40, BICC1, BLM, BLTP3A, BLVRB, BLZF1, BMP1, BMP2K, BMPR2, BMS1, BNIP1, BNIP2, BOLA2, BOP1, BPNT2, BRAP, BRCA2, BRIX1, BST1, BUB3, BUD13, C1QBP, C1S, C2CD2, C2CD2L, C2CD3, C5, C5orf15, CA12, CA8, CACNA2D1, CACTIN, CACYBP, CAD, CALCOCO1, CALR, CALU, CAMLG, CAMSAP1, CANT1, CANX, CAP2, CAPN2, CAPN7, CARD6, CARM1, CARS2, CASTOR2, CAVIN1, CAVIN2, CBX8, CC2D2A, CCDC138, CCDC14, CCDC186, CCDC22, CCDC47, CCDC71L, CCP110, CCPG1, CD109, CD151, CD44, CD47, CD99, CDC16, CDC42, CDC42EP4, CDC50A, CDCA3, CDCA5, CDH2, CDIPT, CDK13, CDK5RAP1, CDK5RAP2, CDK5RAP3, CDK9, CDKAL1, CDR2, CDR2L, CDS2, CDYL, CEBPZ, CELF1, CELSR1, CEMIP2, CENPH, CEP131, CEP135, CEP250, CEP72, CEP78, CEP89, CEP95, CERCAM, CERS2, CES1, CFAP20, CGN, CGRRF1, CHAF1A, CHAF1B, CHD1, CHD6, CHD8, CHD9, CHID1, CHML, CHP1, CHPF2, CHRAC1, CHST10, CHST14, CHUK, CISD1, CISD2, CKAP4, CLASRP, CLCC1, CLCN7, CLEC16A, CLGN, CLINT1, CLN3, CLN5, CLN6, CLN8, CLPTM1, CLPTM1L, CLPX, CLSPN, CLSTN1, CLTC, CLU, CLUH, CNKSR2, CNNM1, CNNM2, CNNM3, CNNM4, CNP, CNPY3, CNPY4, CNST, CNTN1, CNTNAP1, CNTNAP3, COCH, COG2, COG3, COG4, COIL, COL12A1, COL18A1, COL4A2, COL5A2, COLGALT1, COMT, COPA, COPB1, COPB2, COPG1, COPG2, COQ3, COQ8B, CORO1B, COTL1, COX15, COX20, COX5B, CPD, CPNE1, CPNE3, CPNE8, CPPED1, CPS1, CPSF1, CPSF2, CPT1A, CRAT, CRELD1, CRELD2, CRIM1, CRTAP, CS, CSGALNACT1, CTDNEP1, CTDSP2, CTSA, CTSB, CTSC, CTSD, CTSF, CTSL, CTSS, CUEDC1, CUL1, CUL2, CXADR, CXCL5, CYB5A, CYB5B, CYB5R1, CYBA, CYCS, CYP1B1, CYP24A1, CYP2S1, CYP4F11, CYP4F12, CYP4V2, CYP51A1, DAB2, DAB2IP, DAD1, DAG1, DAGLB, DAPK1, DAPK3, DARS1, DARS2, DBT, DCAF13, DCBLD2, DCLRE1A, DDB1, DDB2, DDOST, DDRGK1, DDX10, DDX17, DDX18, DDX19A, DDX20, DDX21, DDX23, DDX24, DDX27, DDX31, DDX39A, DDX39B, DDX41, DDX47, DDX50, DDX55, DDX60L, DECR1, DEGS1, DENND10, DENND1A, DENND5B, DENND6A, DERL1, DERL2, DGKE, DHCR24, DHCR7, DHFR2, DHRS3, DHRS7, DHRS7B, DHTKD1, DHX30, DHX32, DHX37, DHX57, DHX8, DHX9, DICER1, DIMT1, DIP2B, DIS3, DKC1, DLAT, DLD, DLST, DMWD, DMXL1, DNAJA1, DNAJA3, DNAJB1, DNAJB12, DNAJB14, DNAJB4, DNAJC1, DNAJC10, DNAJC11, DNAJC16, DNAJC21, DNAJC3, DNAJC7, DNASE2, DNM1, DNM2, DOCK6, DOLPP1, DPP9, DPY19L1, DRG1, DSTN, DYNC1I2, DYNLL1, DYRK1A, E2F8, EARS2, EBAG9, EBNA1BP2, EBP, ECD, ECE1, ECH1, ECHS1, ECI2, EDEM1, EDEM2, EDEM3, EEF1A1, EEF1A2, EEF1G, EFR3A, EFTUD2, EGFR, EHMT1, EI24, EIF2AK2, EIF2AK3, EIF2AK4, EIF2S1, EIF2S3, EIF3A, EIF3B, EIF3G, EIF3L, EIF4A1, EIF4A3, EIF4ENIF1, EIF5B, EIF6, ELAC2, ELAVL1, ELOA, ELOVL1, ELOVL5, ELP1, ELP3, EMC1, EMC2, EMC3, EMC4, EMC7, EMC8, EMD, EME1, EMG1, EML2, EMSY, ENO1, ENTPD6, ENTREP3, EPB41L4B, EPHA2, EPHB2, EPHX1, EPN2, EPS15, ERAL1, ERAP1, ERBB2, ERC1, ERGIC1, ERGIC2, ERGIC3, ERLEC1, ERLIN1, ERLIN2, ERMP1, ERN1, ERO1A, ERO1B, ERP29, ERP44, ESF1, ESPL1, ESYT1, ESYT2, ETFA, EXD2, EXO1, EXOC3, EXOC6B, EXT1, EXT2, F2RL1, FA2H, FADS1, FADS2, FAF2, FAM120A, FAM120C, FAM135A, FAM171A1, FAM171A2, FAM177A1, FAM219A, FAM3C, FAM91A1, FAR1, FASTKD2, FASTKD4, FASTKD5, FAT1, FBL, FBXL4, FBXO17, FBXO22, FBXO30, FBXW11, FDXR, FEM1B, FERMT1, FGA, FGB, FH, FHIP2A, FHL1, FKBP10, FKBP15, FKBP3, FKBP4, FKBP7, FKBP8, FKBP9, FLII, FLOT1, FLOT2, FLVCR1, FMNL1, FMR1, FNDC3A, FNDC3B, FNIP1, FOXRED1, FSCN1, FSTL3, FTSJ3, FUCA2, FUNDC2, FURIN, FXR1, FXR2, FZD2, FZD5, FZD6, G3BP1, G3BP2, GABRA5, GALC, GALNS, GALNT10, GALNT13, GALNT14, GALNT2, GALNT5, GALNT7, GANAB, GAPDH, GBA1, GBE1, GBF1, GCC1, GCC2, GCNT3, GDAP1, GDE1, GDI2, GFM1, GFRA1, GGA3, GGCT, GGCX, GGH, GGT1, GGT7, GHDC, GHITM, GINM1, GJA1, GJC1, GLA, GLB1, GLCE, GLE1, GLG1, GLS, GLUD1, GMEB1, GMEB2, GNAS, GNL2, GNL3, GNPDA1, GNS, GOLGA1, GOLGA2, GOLGA3, GOLGA4, GOLGA5, GOLT1B, GON4L, GOPC, GORAB, GORASP2, GOSR1, GOSR2, GOT2, GPAA1, GPAT3, GPAT4, GPC1, GPD2, GPHRA, GPR107, GPR39, GPRC5A, GPRC5B, GPRC5C, GPRIN1, GRAMD1A, GRAMD1B, GRN, GRSF1, GSK3A, GSK3B, GSR, GSTK1, GTF3C1, GTF3C2, GTPBP1, GTPBP10, GTPBP4, GULP1, GUSB, H1-5, H2BC17, HACD1, HACD2, HACD3, HACL2, HADH, HADHA, HADHB, HARS2, HAUS1, HCN2, HEATR1, HECTD1, HERC1, HERC4, HERPUD1, HEXA, HEXB, HFE, HGD, HGS, HHIPL2, HIBCH, HID1, HINT2, HIP1R, HJURP, HK1, HKDC1, HLA-A, HLA-B, HLA-C, HM13, HMGCR, HMGCS1, HMOX1, HMOX2, HNRNPA3, HNRNPC, HNRNPL, HNRNPLL, HOOK3, HPGD, HSD17B10, HSD17B11, HSD17B12, HSD17B4, HSDL1, HSDL2, HSP90B1, HSPA13, HSPA1A, HSPA2, HSPA4, HSPA4L, HSPA5, HSPA6, HSPA8, HSPA9, HSPD1, HTATIP2, HUWE1, HYOU1, IBTK, ICE1, ICMT, IDE, IDH2, IDH3B, IFFO2, IFITM10, IFNGR1, IFT20, IFT74, IGF1R, IGF2BP1, IGF2BP3, IGF2R, IGFBP2, IGFBP4, IGSF3, IKBIP, IL6ST, IMMT, IMP3, IMPA1, IMPA2, IMPDH2, INAVA, INCENP, INHBB, INTS14, INTS2, INTS7, IP6K1, IPO11, IPO4, IPO8, IPO9, IQCE, IREB2, IRF2BPL, ISCU, ISOC1, ITFG1, ITGA2, ITGA3, ITGA6, ITGAV, ITGB1, ITGB4, ITGB5, ITM2B, ITM2C, ITPR1, ITPR2, ITPR3, ITPRIP, ITSN2, JAG1, JAGN1, JAK1, KARS1, KBTBD2, KCNN4, KCTD9, KDELR1, KDM1A, KDM5A, KDM5D, KDSR, KGD4, KIAA0319L, KIAA0753, KIAA1549, KIDINS220, KIF11, KIF13B, KIF18B, KIF21A, KIFC1, KIRREL1, KLC2, KLHDC7A, KNL1, KNOP1, KPNB1, KPRP, KTN1, KYNU, L1CAM, L3HYPDH, L3MBTL3, LACTB, LAMA3, LAMA5, LAMB1, LAMB2, LAMC1, LAMC2, LAP3, LAPTM4A, LARP4B, LARP7, LAS1L, LATS2, LBR, LCLAT1, LDAF1, LDHA, LDHB, LDLRAP1, LEMD3, LETM1, LGALS3BP, LGR4, LIAT1, LIFR, LLGL2, LMAN1, LMAN2L, LMF2, LMNA, LMNB1, LMNB2, LNPEP, LNPK, LONP1, LOXL2, LPCAT1, LPCAT2, LPCAT3, LPCAT4, LPGAT1, LPIN3, LRBA, LRCH4, LRIG3, LRP10, LRP4, LRP5, LRP6, LRP8, LRPAP1, LRPPRC, LRRC59, LRRC8A, LRRC8D, LRRC8E, LRWD1, LSG1, LSM14A, LSM14B, LTA4H, LTAP1, LTBP1, LTBP3, LYRM7, LYSMD4, M6PR, MACO1, MAGED1, MAGT1, MAN2A1, MAN2B1, MAN2C1, MANBA, MANF, MAP2K3, MARCHF5, MARCHF6, MARCKSL1, MARF1, MARK2, MARK3, MARVELD2, MATN2, MATN3, MAVS, MBOAT7, MBTPS1, MCAM, MCCC1, MCCC2, MCL1, MCM10, MCM3, MCM3AP, MCM4, MCM5, MCM7, MCM8, MCU, MDC1, MDH1, MDH2, ME1, ME2, MED12, MED13, MED13L, MEIOC, MELTF, MEPCE, MESD, MET, MFF, MFGE8, MFN1, MFN2, MGA, MGAT2, MGAT5, MGME1, MGRN1, MGST1, MGST3, MIA3, MICAL2, MICAL3, MID1, MIGA1, MINPP1, MKI67, MKS1, MLEC, MMGT1, MMUT, MOGS, MON2, MOSPD2, MPC2, MPDU1, MPHOSPH10, MPZL1, MRC2, MRM3, MRPL16, MRPL19, MRPL24, MRPL3, MRPL37, MRPL44, MRPL45, MRPL48, MRPL58, MRPS17, MRPS2, MRPS22, MRPS23, MRPS24, MRPS28, MRPS30, MRPS35, MRPS5, MRPS9, MSMO1, MSRA, MT-ATP6, MT-CYB, MTA3, MTARC2, MTCH1, MTCL1, MTCL2, MTDH, MTFP1, MTFR1, MTFR1L, MTFR2, MTHFD1, MTHFD1L, MTIF2, MTMR6, MTNAP1, MTR, MTRF1, MTX3, MUC5AC, MXRA7, MYADM, MYBBP1A, MYCBP2, MYDGF, MYG1, MYH11, MYO19, MYO1C, MYO5A, MYOF, MYRF, NAA25, NADK2, NAGLU, NARS1, NAT10, NAT9, NAV2, NAV3, NBAS, NBEA, NBEAL1, NBPF1, NBPF10, NCAPD2, NCEH1, NCLN, NCOA4, NDC1, NDFIP1, NDST1, NDUFA10, NDUFA11, NDUFA6, NDUFA9, NDUFAF2, NDUFAF4, NDUFAF5, NDUFB9, NDUFS1, NDUFS2, NDUFS3, NDUFV2, NDUFV3, NECTIN3, NEDD1, NEMF, NEMP1, NENF, NEO1, NETO2, NF1, NFIL3, NFKB1, NFRKB, NFX1, NFXL1, NHERF1, NHERF2, NHLRC2, NIPAL4, NIPBL, NKRF, NLE1, NLN, NMD3, NME4, NNT, NOA1, NOC3L, NOL10, NOL6, NOL8, NOL9, NOLC1, NOMO2, NOP14, NOP2, NOP53, NOP56, NOTCH2, NOTCH3, NPAT, NPC1, NPC2, NPEPPS, NPLOC4, NPM1, NPTN, NPTX1, NQO1, NRCAM, NRDC, NRIP1, NRP1, NRP2, NSD1, NSD2, NSDHL, NSMCE3, NSUN2, NT5C, NT5DC2, NT5E, NTN4, NUCB1, NUCB2, NUDCD1, NUMA1, NUMB, NUMBL, NUP155, NUP160, NUP188, NUP210, NUP35, NUP37, NUP42, NUP54, NUP58, NUP62, NUP93, NUP98, NUS1, NVL, NXF1, NXPE3, OAT, OCIAD1, OCLN, ODF2L, ODR4, OFD1, OGDH, OLFML2A, OPA1, ORMDL1, ORMDL2, OS9, OSBP, OSBPL11, OSBPL8, OSBPL9, OSMR, OTUD4, OXA1L, OXR1, P3H1, P3H2, P3H3, P3H4, P4HA1, P4HA2, P4HA3, P4HB, PA2G4, PAAF1, PACSIN2, PAFAH1B1, PAIP1, PAK1IP1, PANK4, PANX1, PAPPA, PAPSS1, PARL, PARN, PARP16, PASK, PBXIP1, PCCB, PCDH9, PCDHA1, PCDHA12, PCDHA4, PCDHAC2, PCDHB13, PCDHB2, PCDHB3, PCDHB5, PCDHB6, PCDHB8, PCDHGB3, PCDHGB4, PCDHGB5, PCK2, PCNT, PCNX1, PCNX3, PCOLCE2, PCSK6, PCYOX1, PDCD11, PDE12, PDE8A, PDGFD, PDHA1, PDHB, PDIA3, PDIA4, PDIA5, PDIA6, PDK3, PDPR, PDXDC1, PDXK, PDZD8, PES1, PEX13, PEX19, PFAS, PFDN5, PFKL, PFKM, PFKP, PFN1, PFN2, PGAM2, PGAM5, PGAP1, PGRMC1, PGRMC2, PHACTR2, PHB1, PHB2, PHF14, PHF2, PHF3, PHF8, PHGDH, PHLDB1, PHLDB2, PI4K2A, PI4K2B, PI4KB, PIAS4, PIBF1, PICALM, PIGB, PIGG, PIGN, PIGO, PIGU, PIGW, PIKFYVE, PITPNM1, PITRM1, PJA2, PKD2, PKM, PKMYT1, PKP3, PKP4, PLA2G4A, PLAU, PLBD1, PLBD2, PLD1, PLD3, PLD6, PLEKHA3, PLEKHA8, PLIN2, PLOD1, PLOD2, PLPP2, PLRG1, PLXNA1, PLXNB2, PMPCB, PNP, PNPLA6, PNPLA8, PNPT1, POFUT1, POFUT2, POGLUT1, POGLUT2, POGLUT3, POGZ, POLA1, POLDIP2, POLDIP3, POLE, POLG, POLR1B, POLR1E, POLR2B, POLR2C, POLR3A, POLRMT, POM121, POM121C, POMGNT1, PON2, POP1, POR, PPA2, PPAN-P2RY11, PPFIA1, PPHLN1, PPIB, PPIG, PPIL2, PPM1B, PPP1CC, PPP1R9A, PPP2R2A, PPP6R1, PPWD1, PRAF2, PRCP, PRDX3, PRDX4, PREB, PREP, PRKAR2A, PRKCA, PRKCD, PRKCI, PRKCQ, PRKCSH, PRKD2, PRKD3, PRKDC, PRKRA, PRMT1, PRMT3, PRMT5, PRMT9, PRORP, PROS1, PRP4K, PRPF19, PRPF6, PRPF8, PRR11, PRR14, PRR14L, PRRC2A, PRRC2B, PRSS1, PRSS23, PRXL2A, PSAP, PSIP1, PSMA6, PSMB3, PSMB4, PSMB5, PSMB6, PSMB7, PSMC1, PSMC3, PSMC4, PSMD1, PSMD2, PSMD3, PSMD4, PSMD6, PSMD8, PSME4, PSMF1, PTBP3, PTCD3, PTDSS1, PTDSS2, PTGES, PTGES3, PTGR1, PTPMT1, PTPN1, PTPN2, PTPRJ, PTPRM, PTPRS, PTRH2, PUS1, PWP2, PYCR1, QARS1, QSOX2, R3HDM1, R3HDM2, RAB10, RAB11A, RAB11B, RAB12, RAB13, RAB14, RAB1A, RAB1B, RAB21, RAB27A, RAB27B, RAB29, RAB2A, RAB32, RAB33B, RAB34, RAB35, RAB3B, RAB3D, RAB3GAP1, RAB5C, RAB6A, RAB7A, RAB8A, RAB8B, RABGEF1, RABL3, RAC1, RAC2, RACK1, RAD21, RAE1, RAI1, RALGAPA1, RALY, RAN, RANBP6, RAP1A, RAP1GDS1, RAPGEF6, RARS2, RB1, RBBP4, RBBP7, RBBP9, RBM12B, RBM19, RBM26, RBM28, RBM34, RBM47, RBMX, RBSN, RC3H1, RC3H2, RCC1, RCC2, RCE1, RCN1, RCN2, RDH10, RDH11, RECQL, RECQL5, REEP3, REEP4, REEP5, RER1, RETREG2, RETSAT, REXO4, RFT1, RGPD1, RGPD3, RHBDD2, RHBDD3, RHBDF2, RHOA, RHOC, RHOG, RHOT1, RHOT2, RIC1, RIC8B, RINT1, RMDN2, RMP64, RNF10, RNF14, RNF149, RNF19A, RNF213, RNF34, RNFT2, RNH1, RO60, ROBO1, ROR1, RP2, RPF2, RPL10, RPL10A, RPL11, RPL12, RPL13, RPL13A, RPL14, RPL15, RPL18, RPL18A, RPL21, RPL22, RPL23, RPL23A, RPL26, RPL27, RPL27A, RPL28, RPL29, RPL3, RPL30, RPL32, RPL35A, RPL36AL, RPL37A, RPL38, RPL4, RPL5, RPL6, RPL7, RPL7A, RPL8, RPL9, RPN1, RPN2, RPP30, RPS10, RPS11, RPS12, RPS16, RPS20, RPS23, RPS24, RPS26, RPS27, RPS27A, RPS27L, RPS3, RPS3A, RPS4X, RPS4Y1, RPS4Y2, RPS6, RPS7, RPS8, RPS9, RPTOR, RRAGB, RRBP1, RRM1, RRP12, RRP1B, RRP7A, RRP9, RRS1, RSL1D1, RSL24D1, RSPRY1, RTCA, RTN3, RTN4, RTTN, RUNDC1, RUSC2, RUSF1, RXYLT1, S100A10, S1PR3, SACK1H, SACM1L, SACS, SAMM50, SAP130, SAR1A, SAR1B, SARAF, SASH1, SBNO2, SC5D, SCAF1, SCAF11, SCAMP1, SCAMP2, SCAMP3, SCAMP4, SCAP, SCARA3, SCARA5, SCARB1, SCD, SCD5, SCFD1, SCN9A, SCPEP1, SCYL1, SCYL3, SDC4, SDF4, SDHA, SDHAF3, SDHB, SEC11A, SEC13, SEC22B, SEC23A, SEC23B, SEC23IP, SEC24A, SEC24B, SEC24C, SEC24D, SEC31A, SEC61A1, SEC61B, SEC62, SEC63, SECISBP2, SECISBP2L, SEH1L, SEL1L, SELENOI, SEMA3A, SEMA3C, SEMA4B, SEMA4C, SENP1, SENP2, SENP3, SERPINB1, SERPINB12, SERPINE1, SERPINE2, SERPINH1, SET, SETD2, SETX, SFRP1, SFT2D3, SFXN1, SFXN3, SFXN4, SGCB, SGCD, SGCE, SGMS1, SGO2, SGPL1, SGSH, SGTA, SHB, SHMT1, SHMT2, SIL1, SIPA1L2, SKAP2, SKIC2, SKIC3, SLC12A2, SLC12A4, SLC12A6, SLC12A7, SLC12A9, SLC15A4, SLC16A1, SLC16A3, SLC16A4, SLC16A5, SLC19A1, SLC1A5, SLC20A1, SLC22A3, SLC25A1, SLC25A10, SLC25A11, SLC25A13, SLC25A15, SLC25A16, SLC25A17, SLC25A20, SLC25A3, SLC25A4, SLC25A5, SLC25A6, SLC26A11, SLC26A2, SLC27A2, SLC27A4, SLC29A1, SLC2A1, SLC2A3, SLC2A6, SLC30A1, SLC30A5, SLC30A6, SLC30A7, SLC33A1, SLC35A2, SLC35B1, SLC35B2, SLC35E1, SLC35F2, SLC35F5, SLC35F6, SLC35G2, SLC35H1, SLC37A4, SLC38A1, SLC38A10, SLC38A12, SLC38A2, SLC39A10, SLC39A11, SLC39A14, SLC41A2, SLC44A1, SLC47A1, SLC4A2, SLC4A7, SLC52A2, SLC5A3, SLC5A6, SLC61A1, SLC6A6, SLC6A8, SLC75A1, SLC7A1, SLC7A11, SLC7A5, SLC7A6, SLC9A1, SLC9A6, SLC9A7, SLC9A8, SLCO3A1, SLIT3, SLITRK5, SLTM, SLX9, SMAD3, SMAP1, SMAP2, SMARCA5, SMC1A, SMC4, SMCHD1, SMOC1, SMPD2, SMPD4, SMU1, SMYD4, SNAP47, SND1, SNRPD1, SNX12, SNX14, SNX17, SNX19, SNX2, SNX3, SNX7, SOAT1, SOCS6, SORD, SPA17, SPATA20, SPATS2, SPATS2L, SPCS2, SPCS3, SPECC1L, SPEN, SPG11, SPG21, SPICE1, SPINT2, SPNS1, SPRY4, SPRYD4, SPTLC1, SPTY2D1, SQLE, SQSTM1, SRC, SREBF1, SREBF2, SRP14, SRP72, SRPK2, SRPRA, SRPRB, SRSF6, SSR1, SSR3, SSR4, SSX2IP, ST13, ST3GAL5, ST6GAL2, ST8SIA4, STARD3, STARD3NL, STAU2, STBD1, STEAP3, STIM1, STIM2, STOM, STOML1, STRA6, STRIP2, STT3A, STT3B, STUB1, STX10, STX18, STX4, STX5, STX6, STX7, STX8, STXBP2, STXBP3, SUCLA2, SUCLG2, SUCO, SUGT1, SULF2, SUMF1, SUMF2, SUN1, SUN2, SUPT16H, SUPT3H, SUPV3L1, SURF4, SURF6, SYNE2, SYNPO2, SYVN1, TACC1, TACO1, TAP1, TAP2, TAPBP, TAPT1, TASOR, TBC1D10A, TBC1D22A, TBC1D23, TBC1D24, TBC1D9B, TBK1, TBL2, TBL3, TBR1, TCAF1, TCERG1, TCIRG1, TCP1, TCP11L1, TCTN3, TDRKH, TEAD1, TECR, TEFM, TEX2, TEX264, TFB2M, TFPI, TFPI2, TFRC, TGFB1, TGFB2, TGFBI, TGOLN2, THBS1, THEM6, THSD4, THSD7A, TIMM23, TIMM29, TIMM44, TIMM50, TIMMDC1, TIMP2, TLCD1, TLCD4, TLR6, TM7SF3, TM9SF1, TM9SF2, TM9SF3, TM9SF4, TMC7, TMCC1, TMCO1, TMCO4, TMED2, TMED3, TMED8, TMEM106B, TMEM109, TMEM115, TMEM131, TMEM131L, TMEM132A, TMEM14C, TMEM156, TMEM160, TMEM161A, TMEM165, TMEM201, TMEM205, TMEM209, TMEM214, TMEM230, TMEM237, TMEM245, TMEM259, TMEM33, TMEM35B, TMEM38B, TMEM41B, TMEM59, TMEM63B, TMEM68, TMEM70, TMEM87A, TMEM87B, TMEM9, TMEM98, TMEM9B, TMF1, TMPO, TMT1B, TMTC3, TMX1, TMX2, TNFAIP2, TNFRSF10A, TNPO2, TOB1, TOGARAM1, TOMM20, TOMM22, TOMM40, TOMM5, TOMM70, TOP2A, TOP2B, TOP3B, TOPBP1, TOR1A, TOR1AIP1, TOR1AIP2, TOR1B, TOR4A, TP53I11, TPCN1, TRABD, TRAF2, TRAF3IP2, TRAK2, TRAM1, TRAP1, TRAPPC8, TRIM13, TRIM16, TRIM26, TRIM37, TRIM5, TRIM56, TRIM59, TRIP11, TRMT10C, TRMT2B, TRMT61B, TRPA1, TRPM4, TRPM7, TSFM, TSPO, TSPYL5, TSR1, TTC13, TTC14, TTC17, TTC27, TTC31, TTC4, TTC7A, TTI1, TUBGCP2, TUFM, TUT4, TUT7, TWSG1, TXNDC12, TXNDC5, TXNL1, TYW1, TYW1B, UBA1, UBA52, UBA6, UBAC2, UBE2J1, UBE2O, UBE2Z, UBL4A, UBN2, UBR3, UBR4, UBR5, UBTF, UBXN4, UBXN8, UCHL1, UGDH, UGGT1, UGGT2, UGP2, UNC93B1, UPF1, UPK1B, UPK3BL1, UPP1, UQCRC2, UQCRFS1, USE1, USO1, USP10, USP11, USP14, USP19, USP25, USP30, USP32, USP33, USP34, USP36, USP39, USP54, UTP14A, UTP15, UTP20, UTP25, UTP4, VAC14, VAMP3, VAMP7, VAMP8, VANGL1, VANGL2, VAPA, VAPB, VARS2, VAT1, VDAC2, VDAC3, VEZT, VKORC1L1, VLDLR, VMA12, VMA21, VMA22, VMP1, VPS13A, VPS13B, VPS16, VPS26A, VPS33B, VPS35, VPS36, VPS39, VPS45, VPS54, VRK2, VSTM2L, VTI1B, VWA8, WDR1, WDR11, WDR12, WDR18, WDR3, WDR35, WDR4, WDR41, WDR43, WDR44, WDR45B, WDR5, WDR55, WDR62, WDR7, WDR72, WDR75, WFS1, WIZ, WNT7B, WRAP73, WWOX, XPC, XPO1, XPR1, XYLT2, YARS1, YES1, YIF1A, YIF1B, YIPF3, YIPF4, YIPF5, YIPF6, YKT6, YME1L1, YTHDF1, YTHDF3, YWHAZ, ZBED5, ZBTB11, ZBTB12, ZC3H18, ZCCHC3, ZDHHC13, ZDHHC20, ZDHHC3, ZDHHC5, ZDHHC6, ZDHHC7, ZDHHC9, ZFC3H1, ZFP1, ZFP36L2, ZFPL1, ZFYVE27, ZFYVE9, ZGRF1, ZMPSTE24, ZMYM3, ZMYND8, ZNF106, ZNF112, ZNF280C, ZNF280D, ZNF292, ZNF317, ZNF460, ZNF507, ZNF592, ZNF629, ZNF644, ZNG1E

Column: PMIC-21-2000279-s005.xlsx-List_of_DAPs-Unnamed_31
Genes (332): AAR2, AASS, AATF, ABCC1, ACAD9, ACADM, ACSL3, ADAM9, ADAMTS1, AGPS, AKAP8, AKAP8L, AKAP9, ALG11, ALG5, ALG8, ANO6, AP2A2, AP2M1, AP3B1, ARF6, ARL6IP6, ATE1, ATP13A3, ATP1B1, ATP5MG, ATP6AP1, ATP6V1A, BAG5, BCKDK, BCS1L, BRD2, BRD4, BZW2, C1orf50, CCDC86, CDK5RAP2, CENPF, CEP112, CEP135, CEP250, CEP350, CEP43, CEP68, CHMP2A, CHPF, CHPF2, CISD3, CIT, CLCC1, CLIP4, CNTRL, COL6A1, COLGALT1, COMT, COQ8B, CRTC3, CSDE1, CSNK2A2, CSNK2B, CUL2, CWC27, CYB5B, CYB5R3, DCAF7, DCAKD, DCTPP1, DDX10, DDX21, DNAJC11, DNAJC19, DNMT1, DPH5, DPY19L1, ECSIT, EDEM3, EIF4E2, EIF4H, ELOB, ELOC, EMC1, ERC1, ERGIC1, ERLEC1, ERMP1, ERO1B, ERP44, ETFA, EXOSC2, EXOSC3, EXOSC5, EXOSC8, F2RL1, FAM162A, FAM8A1, FAR2, FASTKD5, FBLN5, FBN1, FBN2, FBXL12, FKBP10, FKBP15, FKBP7, FOXRED2, FYCO1, G3BP1, G3BP2, GCC1, GCC2, GDF15, GFER, GGCX, GGH, GHITM, GIGYF2, GLA, GNB1, GNG5, GOLGA2, GOLGA3, GOLGA7, GOLGB1, GORASP1, GPAA1, GPX1, GRIPAP1, GRPEL1, GTF2F2, HDAC2, HEATR3, HECTD1, HMOX1, HOOK1, HS2ST1, HS6ST2, HSBP1, HYOU1, IDE, IL17RA, IMPDH2, INHBE, INTS4, ITGB1, JAKMIP1, LARP1, LARP4B, LARP7, LMAN2, LOX, MAP7D1, MARK1, MARK2, MARK3, MAT2B, MDN1, MEPCE, MFGE8, MIB1, MIPOL1, MOGS, MOV10, MPHOSPH10, MRPS2, MRPS25, MRPS27, MRPS5, MTARC1, MTCH1, MYCBP2, NARS2, NAT14, NDFIP2, NDUFAF1, NDUFAF2, NDUFB9, NEK9, NEU1, NGDN, NGLY1, NHERF1, NIN, NINL, NLRX1, NOL10, NPC2, NPTX1, NSD2, NUP210, NUP214, NUP54, NUP58, NUP62, NUP88, NUP98, NUTF2, OS9, PABPC1, PABPC4, PCNT, PCSK6, PDE4DIP, PDZD11, PIGO, PIGS, PITRM1, PKP2, PLAT, PLD3, PLEKHA5, PLEKHF2, PLOD2, PMPCA, PMPCB, POFUT1, POGLUT2, POGLUT3, POLA1, POLA2, POR, PPIL3, PPT1, PRIM1, PRIM2, PRKACA, PRKAR2A, PRKAR2B, PRRC2B, PSMD8, PTBP2, PTGES2, PUSL1, PVR, QSOX2, RAB10, RAB14, RAB18, RAB1A, RAB2A, RAB5C, RAB7A, RAB8A, RAE1, RALA, RAP1GDS1, RBM28, RBM41, RBX1, RDX, REEP5, REEP6, RETREG3, RHOA, RIPK1, RNF41, RPL36, RRP9, RTN4, SAAL1, SBNO1, SCAP, SCARB1, SCCPDH, SDF2, SELENOS, SEPSECS, SIGMAR1, SIL1, SIRT5, SLC25A21, SLC27A2, SLC30A6, SLC30A7, SLC30A9, SLC44A2, SLU7, SMOC1, SNIP1, SPART, SRP19, SRP54, SRP72, STC2, STOM, STOML2, SUN2, TAPT1, TARS2, TBCA, TBK1, TBKBP1, TCF12, THTPA, TIMM10, TIMM10B, TIMM29, TIMM8B, TIMM9, TLE1, TLE3, TLE5, TM2D3, TMED5, TMEM39B, TMEM97, TOMM70, TOR1A, TOR1AIP1, TRIM59, TRMT1, TSLIG3A, TUBGCP2, TUBGCP3, TYSND1, UBAP2, UBAP2L, UBXN8, UGGT2, UPF1, USP13, USP54, VPS11, VPS39, WASHC4, WFS1, YIF1A, ZC3H18, ZC3H7A, ZDHHC5, ZNF318, ZNF503, ZYG11B

Column: PMIC-21-2000279-s005.xlsx-List_of_DAPs-Unnamed_32
Genes (1164): ABCB10, ABCB8, ABCC10, ABHD10, ABHD16A, ABHD5, ACAD10, ACADS, ACADSB, ACAT1, ACO1, ACO2, ACP2, ACSF2, ACVR1, ACVR1B, ACVR2A, ADAM10, ADAM15, ADAM17, ADAM9, ADCY6, ADCY9, ADGRA3, ADGRG1, ADGRG6, ADIPOR1, ADPGK, AGMAT, AGO3, AGPAT3, AHCYL1, AHR, AK4, AKR1A1, AKR1B1, AKR7A2, ALDH1A2, ALDH2, ALDH5A1, ALG11, ALG13, ALG14, ALG5, ALG6, ALG8, AMIGO2, ANGPT4, ANKIB1, ANO6, ANXA4, ANXA5, ANXA6, AP2A1, AP2M1, AP2S1, APH1A, APOB, APOL2, APOOL, AREG, ARFGEF1, ARFGEF2, ARFIP1, ARHGEF2, ARLN, ARSL, ATE1, ATG9A, ATL2, ATM, ATP11C, ATP12A, ATP13A1, ATP13A3, ATP2A3, ATP2B4, ATP5F1B, ATP5F1D, ATP5F1E, ATP5PB, ATP5PD, ATP5PF, ATP6AP1, ATP6V0A2, ATP6V1B1, ATP7B, ATP8B1, ATP8B2, ATR, ATRIP, ATXN10, AXL, B2M, B3GALT6, B3GAT3, B4GALT1, B4GALT7, B4GAT1, BAG2, BAG3, BAG4, BAG5, BAG6, BAMBI, BCAM, BCAP31, BET1, BICC1, BICRA, BLM, BLTP3B, BLVRA, BMERB1, BMPR1A, BMPR1B, BMPR2, BNIP3L, BRAT1, BRI3BP, BROX, BSCL2, BTAF1, BZW1, BZW2, C11orf24, C15orf61, C19orf25, C1QL1, C1orf159, C2CD2, C5, C5orf15, C6orf120, CA12, CAAP1, CACNG6, CALD1, CALML5, CALU, CAMSAP2, CANT1, CANX, CAP1, CAPRIN1, CAV1, CAV2, CAVIN1, CAVIN2, CBR1, CCAR2, CCDC9, CCNT1, CD38, CD44, CD70, CD81, CD99, CD99L2, CDC50B, CDH16, CDH17, CDK5RAP3, CELSR2, CEMIP2, CEP170B, CERS2, CHD8, CHPT1, CHST14, CIP2A, CKAP4, CLASP1, CLASP2, CLCC1, CLCN7, CLDN1, CLDN12, CLGN, CLINT1, CLIP1, CLPTM1L, CLTRN, CLU, CMIP, CNDP2, CNEP1R1, CNNM3, CNTNAP3, CNTNAP3B, COG1, COG2, COG3, COG4, COG5, COG6, COG7, COG8, COMT, COPG2, COPS4, COQ6, COQ8B, COTL1, CPD, CRIM1, CRYZ, CS, CSDE1, CSGALNACT1, CTDNEP1, CTNNA1, CTNNA2, CTSB, CTTN, CUX1, CXCL5, CYB5A, CYB5D2, CYBRD1, CYP1B1, CYP2S1, CYP4F8, CYP51A1, CYRIB, DAD1, DAGLB, DCAKD, DCBLD2, DDR1, DDT, DDX39B, DEGS1, DENND11, DERL3, DGAT1, DGLUCY, DHCR24, DHCR7, DHRS7, DICER1, DIPK1A, DIS3, DLG1, DLGAP4, DNAAF5, DNAJA2, DNAJB1, DNAJB2, DOCK1, DOCK5, DOCK6, DOLK, DPAGT1, DPY19L2, DPY19L3, DPY19L4, DRAM2, DSC3, DTNB, DTWD2, DTYMK, DYM, DYNC1LI1, DYNC2H1, EBP, ECE1, ECHDC3, ECI1, EEA1, EEF1A2, EFHD2, EFNB1, EGFL7, EIF2A, EIF2S3, ELF3, ELMO2, ELOVL5, ELOVL6, ELOVL7, EMC10, EMC2, EMC3, EMC4, EMC8, EML4, ENDOD1, ENTPD4, ENTPD6, EPCAM, EPG5, EPHA2, EPHB2, EPHB3, EPN1, EPN2, ERBB2, ERBB3, ERGIC2, ERLEC1, ERMP1, EVA1C, EVI5, EXOC6B, EXOC8, EXOG, EXT1, EXT2, EXTL2, EXTL3, EZR, FADS2, FADS3, FAF2, FAM20B, FAM20C, FAM234A, FAM241B, FAM50A, FAM8A1, FANCD2, FANCG, FANCI, FAS, FASTKD1, FASTKD4, FAT1, FBXO2, FBXO46, FBXO6, FDFT1, FGA, FGB, FGFR1, FH, FITM2, FKBP1A, FKBP3, FKBP4, FKBP8, FKBP9, FKRP, FLRT3, FOCAD, FPGS, FSCN1, FUCA2, FURIN, FUT8, FXR1, FXYD2, G3BP1, G3BP2, GABARAPL2, GAL3ST1, GALNT1, GALNT10, GALNT12, GANAB, GARRE1, GBA1, GBF1, GCLC, GCNT3, GEMIN6, GEMIN8, GET4, GFM1, GGH, GGT1, GGT7, GINM1, GJA1, GLCE, GLMN, GLO1, GNA13, GNAL, GNAQ, GNPAT, GNS, GOLGA5, GOLGA7, GOLGB1, GOLIM4, GOLM1, GOLM2, GORASP2, GOSR1, GOSR2, GPAA1, GPAT4, GPD2, GPHRA, GPI, GPR37, GPR39, GPX8, GSK3A, GTF2F2, GUF1, GUSB, HACD2, HARS2, HAUS6, HAVCR1, HAX1, HDGF, HDHD5, HERC1, HFE, HIBADH, HIGD2A, HINT1, HLA-A, HLA-C, HLA-DMB, HLA-E, HLA-G, HM13, HMGA1, HMGCR, HMGCS2, HMGN1, HMOX2, HNRNPDL, HNRNPM, HOOK2, HOOK3, HPCAL1, HPS6, HSD17B12, HSD17B8, HSPA13, HSPA1A, HSPA1L, HSPA2, HSPA5, HSPA6, HSPA8, HSPA9, HSPE1, HSPH1, HTATIP2, HUWE1, IARS2, IDH1, IFITM1, IFNGR1, IGF2R, IGFBP3, IGFBP4, IL10RB, IL13RA1, IL31RA, IL6ST, IMMP1L, IMPA2, INTS1, INTS12, INTS2, INTS4, INTS5, INTS8, IPO11, IPO13, IPO8, IRAK1, ITCH, ITGA3, ITGA6, ITGB4, ITGB5, ITM2B, ITM2C, ITPRIPL2, JAGN1, JAK1, JAK2, KDELR1, KIAA0232, KIAA0319, KIAA0930, KIF5C, KLHDC2, KYNU, L2HGDH, LAPTM4A, LCLAT1, LDAF1, LDAH, LDLR, LEMD3, LETMD1, LGALS3, LGR4, LMAN1, LMAN2, LMAN2L, LMBRD2, LMCD1, LMO7, LPAR1, LPCAT3, LPCAT4, LRBA, LRFN1, LRFN4, LRIG3, LRP10, LRP11, LRP12, LRP8, LRRC47, LRRC8A, LRRC8D, LRRN2, LSG1, LSM14A, LSR, LSS, LTBP1, LTBR, LTN1, MACF1, MACO1, MAFG, MAGED1, MAIP1, MALL, MAN1B1, MAN2A1, MAP4, MAPRE1, MARCKS, MARK2, MAVS, MBNL1, MCFD2, MCM3AP, MDH1, MDM2, MDN1, MEAK7, MED24, MET, METTL16, MFAP3L, MFSD8, MGLL, MGRN1, MGST1, MICA, MICOS13, MIPEP, MLF2, MMP15, MOB4, MOSPD2, MPZL1, MRC2, MROH1, MRPL1, MRPL28, MSMO1, MSN, MT-ATP6, MT-CO2, MT-ND4, MTCH1, MTFP1, MTFR1L, MTHFD1, MTHFD1L, MTPN, MTX1, MUC13, MUL1, MYEF2, MYOF, MYRF, NAA10, NACA, NAPA, NAPG, NARS2, NBAS, NBEAL2, NBR1, NCAPD3, NCAPG2, NCAPH2, NCDN, NCEH1, NCOA4, NDC1, NDFIP1, NDFIP2, NDRG1, NDUFA10, NDUFA12, NDUFB11, NDUFB5, NDUFS2, NDUFS8, NECTIN2, NECTIN3, NEDD1, NEK9, NEMF, NEO1, NETO2, NF1, NFE2L2, NIPA1, NLN, NLRX1, NME3, NOP53, NOTCH1, NOTCH2, NOTCH3, NOVA1, NPC1, NPEPPS, NPLOC4, NPTX1, NR2C2, NR5A2, NRG1, NRP2, NRSN2, NSF, NT5C3A, NTS, NUBP2, NUBPL, NUDT19, NUP188, NUP205, NUP93, OAT, OBI1, OCIAD2, ODR4, OGDH, OPA3, OPN3, ORAI1, ORC4, OS9, OSMR, OSTC, P3H4, PACC1, PALM, PAQR5, PASK, PC, PCCA, PCCB, PCDH9, PCDHA12, PCDHA4, PCDHAC2, PCDHGC3, PCNP, PDE4DIP, PDHX, PDIA3, PDLIM1, PDPR, PDS5A, PDS5B, PEG10, PEX10, PEX13, PEX2, PEX6, PFDN2, PFKP, PGAP2, PGM1, PHB1, PHB2, PHPT1, PI4K2A, PIGO, PIGS, PIGT, PIGU, PIP4P2, PISD, PITRM1, PKN1, PLAU, PLD3, PLEKHG4, PLIN2, PLIN3, PLP2, PLPP6, PLXNA1, PLXND1, PMEPA1, PMM2, PMPCA, PMPCB, PNKD, PNPLA2, POLD3, POMGNT1, POMT1, PON2, PON3, PPA1, PPA2, PPIC, PPP1R12B, PPP2R1B, PPP2R5A, PPP4R2, PRAF2, PRKCSH, PRKDC, PROCR, PROS1, PRPF39, PRPF40A, PRPF40B, PRPS2, PRRC1, PRXL2A, PSAT1, PSEN2, PSMA4, PSMA5, PSMC2, PSMC4, PSMC5, PSMD11, PSMD12, PSMD4, PSME3, PTDSS1, PTDSS2, PTGES, PTGR1, PTPA, PTPMT1, PTPN11, PTPRA, PTPRF, PTPRJ, PTPRM, PTPRS, PTRH2, PVR, PXMP4, PYCR3, PYROXD2, QSOX1, QSOX2, RAB13, RAB14, RAB1A, RAB21, RAB2A, RAB31, RAB32, RAB34, RAB3D, RAB5A, RAB5B, RAB7A, RAB8A, RAB9A, RABGAP1L, RABL3, RAD17, RAD23B, RANBP6, RAP1GDS1, RB1CC1, RBFOX2, RBFOX3, RBM33, RBM4B, RBM5, RBPMS, RDH14, REEP5, REEP6, RELL1, RETREG2, RETREG3, RFT1, RHBDD2, RHBDD3, RHBDF2, RHEB, RHOB, RIF1, RINT1, RMND1, RNF130, RNF145, RNF149, RNF19A, RNF213, RNF8, RNPEP, ROR1, RPL39, RTCB, RTN4, RTRAF, RUFY2, RUSF1, S1PR3, S1PR5, SAAL1, SAMD8, SARM1, SAYSD1, SCAI, SCAMP1, SCAMP2, SCAMP3, SCAMP4, SCAP, SCARA5, SCARB1, SCCPDH, SCFD1, SCFD2, SDF2, SDF4, SEC16A, SEC23IP, SEC31A, SEC61B, SEC61G, SELENBP1, SELENOF, SELENOK, SELENOS, SEMA4B, SEMA4C, SEPHS1, SEPTIN10, SEPTIN11, SEPTIN2, SEPTIN7, SEPTIN8, SEPTIN9, SERPINE1, SERPINE2, SETD2, SFXN5, SGCB, SGCD, SGCE, SGPP1, SGSM3, SHC1, SHTN1, SIGMAR1, SIRT3, SLC12A4, SLC12A6, SLC12A7, SLC12A9, SLC15A4, SLC16A4, SLC16A6, SLC18B1, SLC19A2, SLC20A1, SLC22A5, SLC23A1, SLC23A2, SLC25A2, SLC25A24, SLC25A52, SLC26A2, SLC29A3, SLC29A4, SLC2A6, SLC30A1, SLC30A5, SLC30A7, SLC33A1, SLC33A2, SLC35A1, SLC35A2, SLC35B4, SLC35D2, SLC35F2, SLC35F5, SLC35F6, SLC37A4, SLC38A2, SLC39A1, SLC39A14, SLC45A1, SLC46A1, SLC47A2, SLC4A10, SLC4A2, SLC4A4, SLC61A1, SLC6A15, SLC6A6, SLC75A1, SLC7A6, SLC9A1, SLK, SMC6, SMCHD1, SMIM1, SMPD4, SMS, SNAP25, SNX1, SNX17, SNX2, SNX27, SOAT1, SORT1, SPAG9, SPCS1, SPG11, SPINT2, SPIRE1, SPNS1, SPTLC2, SQLE, SRPRA, SRXN1, SS18, SSBP1, ST7, ST8SIA4, STAG2, STAM2, STARD3NL, STAT6, STEAP1B, STEAP2, STEAP3, STIP1, STK11IP, STOML2, STRA6, STRAP, STT3A, STUB1, STX10, STX12, STX16, STX2, STX4, STX5, STX6, STX7, STXBP3, SUGT1, SULT1A3, SUMF2, SURF4, SYMPK, SYNGR3, SYPL1, TACO1, TAF4, TAMM41, TAPT1, TARBP2, TARS2, TAX1BP1, TBC1D20, TBC1D8, TBCB, TBCE, TBL2, TCEAL4, TCIRG1, TCTN3, TGFB1, TGFB2, TGFBI, TGFBR1, TGFBR2, TGOLN2, THADA, TIMELESS, TIMM10B, TIMM17A, TIMM17B, TKFC, TLCD1, TLCD4, TM4SF1, TM9SF1, TM9SF2, TM9SF3, TM9SF4, TMED10, TMED2, TMED4, TMED7, TMED9, TMEM106C, TMEM11, TMEM135, TMEM156, TMEM164, TMEM168, TMEM177, TMEM192, TMEM214, TMEM221, TMEM223, TMEM237, TMEM245, TMEM248, TMEM254, TMEM256, TMEM258, TMEM41A, TMEM68, TMEM70, TMEM87A, TMEM97, TMF1, TMPPE, TMT1B, TMTC4, TMUB1, TMX1, TNFAIP2, TNFRSF10A, TNFRSF10B, TNFRSF10D, TNFRSF1A, TNFRSF21, TNFSF15, TNFSF9, TNIP1, TNPO1, TNPO2, TNPO3, TOM1L1, TOMM70, TOR1A, TOR1AIP2, TOR1B, TOR3A, TP53, TPBG, TPD52, TRAFD1, TRAPPC5, TREX1, TRIM16, TRIM47, TRIM59, TRIM7, TRIM9, TRIR, TRO, TRPM4, TSKU, TSLIG3A, TSN, TSPAN14, TTC27, TTF1, TTI1, TTYH3, TUSC3, TUT1, TVP23C, TWSG1, TYW1, UBE2G2, UBE3C, UBE4A, UBIAD1, UBL3, UBQLN1, UCHL1, UFD1, UGCG, UGGT1, UGGT2, UGT1A9, UNC13D, UNC50, UNC93B1, UPK1B, UPK3B, USO1, USP34, USP8, USP9X, VAMP2, VAMP3, VAMP4, VAMP7, VASP, VDAC2, VEZT, VKORC1L1, VMA12, VMA22, VMP1, VPS11, VPS13A, VPS16, VPS18, VPS26A, VPS39, VPS41, VPS45, VPS53, VPS8, VSIR, VTI1A, VTI1B, WBP2, WDFY3, WDR72, WDR83, WDR83OS, WFS1, WWP1, WWP2, XPO4, XPO5, XPO6, XPO7, XPOT, XXYLT1, YIF1B, YIPF4, YKT6, ZBTB20, ZDHHC13, ZDHHC18, ZDHHC20, ZDHHC21, ZDHHC3, ZDHHC5, ZDHHC6, ZDHHC9, ZFPL1, ZMPSTE24, ZNF148, ZNF250, ZNRF3, ZW10
